Paper: PMC12303013
Source: Rummagene, which extracts columns of genes from supplementary tables. Genes are given as human symbols even where the study used another organism, and not in the table's order.

Column: mmc1.xlsx-Table_S3-Unnamed_3
Genes (1206): GSN, KRT7, SOX18, SIDT1, PCOLCE, C1orf162, RUBCNL, STAB1, ELF3, SARAF, TXN, EMILIN1, LIFR, TMTC1, LIPA, FCRL1, TCL1A, WDR83OS, HYAL2, BRI3, IER3, ADIRF, TMC5, TYROBP, CST3, CTTNBP2NL, SERPINB9, CLDN3, GPR183, PALMD, F3, NR3C1, CD151, DUSP10, HDC, TNFRSF21, CD74, JAG1, PIK3R1, CMTM2, ID1, EDNRB, DUSP4, HEG1, IL32, PRKG1, EFNB2, HSPB1, COL6A2, TM4SF18, TREM2, IGFBP5, COL6A1, IGF2R, GABRP, AREG, KCNH2, CD24, LYZ, TPM1, PRSS23, PTN, PDE2A, ADCYAP1, TAGLN, ANXA5, GALC, HS3ST3B1, LRRC32, ITGB2, UPP1, TGFBR1, CNPY3, RGCC, SSR4, FGR, TNFAIP3, CLDN7, CLEC4E, NPR1, LYN, SEL1L3, GZMB, RBP7, CD44, MCEMP1, GKN1, DMXL2, SLC40A1, MFAP4, CREG1, PLD3, BCAT1, TGFBR2, COL4A2, MMRN2, NUPR1, CD300E, TIE1, PACSIN1, TM4SF1, TNFRSF13B, MTUS1, PECAM1, CLDN1, TREM1, LIMS2, GPX1, BMPR2, PTGS2, TBX2, EMP1, S100A13, TRPA1, IL7R, KIF5B, VAMP5, XBP1, CKB, PTCRA, ANXA1, TMEM47, SERPINA1, LIMS1, HLA-DRA, CEBPD, MAL2, DDR2, CXCL12, HCAR3, MSR1, CCDC50, CD247, AKR7A3, SFN, SLAMF7, XCL2, MALL, CTNND1, CD9, ENAH, UBE2S, NFIB, KRT8, IFITM2, PTGS1, COL5A1, LPP, BST2, VASH2, ETS1, GRN, EBF1, SLC11A1, GOLM1, GPNMB, RBP4, KIT, ORAI2, CFD, AFDN, MS4A7, SYNPO2, CD22, LGALS9, MAPKAPK2, IL1A, CYRIA, ST6GALNAC4, LAMC1, DKK3, CADPS, S100A8, LILRB3, HIF1A, WDFY4, IFI27, CD2, CYSTM1, GARRE1, TLR7, CAV1, CSRP1, SERPING1, CD63, PPM1K, LEPROTL1, APOE, FKBP11, C1R, BARX1, AEBP1, MAP3K1, MLPH, CLIC3, BCL2L11, CFH, AQP9, ATP13A3, MUC5AC, SGK1, DST, GM2A, BACH2, BMP2K, FERMT2, FSCN1, FBLN2, NPC2, GJA4, SLC44A4, COL14A1, IFITM3, LY86, P2RY6, CXCL16, SESN3, ITGAX, HLA-DMA, IRF7, IDH3A, TEK, PPP1R14A, CAVIN2, CLDN4, FAM3B, TAMALIN, PPFIBP1, TKT, PYHIN1, ADAM15, ITGB1, PLXNA4, LITAF, FGFBP2, TSPAN1, SELENOS, BGN, LGALS1, RRAS, CALB2, CD34, POU2AF1, SLA, VIM, TM9SF2, LEO1, LMO7, PXDN, FHL1, IER5, CD7, RRBP1, NHERF2, CCL2, PTPN14, PLSCR1, PDK4, PLCB1, NR4A3, HLA-DQB1, MS4A4A, APOBEC3A, PYCARD, SNX9, FBN1, CD2AP, CCL18, CIB2, HSPG2, NFKBIA, VWA1, MKNK2, C1QC, PAX5, CDYL, TMEM88, SLC7A7, CCL3, CLU, AHR, MMP19, PERP, SPTBN1, MS4A2, ZBTB18, SRP14, SELL, CD79B, PDGFRB, ICAM1, SEC14L1, CXCL1, ECRG4, CLEC5A, CLN8, TRAF4, LILRB5, CTSB, VWF, F8, STMN1, TGFB1I1, CTSD, IRF2BP2, ACTA2, CIITA, PRMT9, CD3E, CCL11, COL12A1, IRAK3, IL1RN, CAVIN1, INPP4A, HLA-DRB1, PTMS, BCL2A1, SLC43A2, NOTCH4, FOXQ1, CXCL8, QSOX1, CCL3L1, FABP4, SLC14A1, MXRA8, C1QA, NID1, RETN, FAM167B, HSP90B1, P2RY14, ACSL1, GPX3, HIGD1B, CMC1, IGLL5, DRD4, AP1S2, MS4A6A, DIPK2A, DUSP5, COTL1, CD4, GLUL, THBD, SHE, COX7A1, BTNL9, CSTB, RIPK2, OTUD1, MFGE8, GRAMD1B, RHOB, FRZB, FCGRT, CHAF1A, TNFRSF1B, RRAD, DSG2, HIGD1A, GATA2, PLAUR, CXCL5, SUSD1, ARPC1B, ANKRD28, MNDA, CUX1, PRF1, MXD1, HLA-DQA2, CAPG, PDLIM1, LEPROT, PLS3, CRHBP, HLA-DQA1, CCN1, CTSZ, MAST4, SPP1, VEGFA, NTN4, RNASE6, NQO1, ST6GAL1, PPIB, ADGRF5, TMEM204, PDGFB, ATP1B1, COL1A1, SLPI, TIMP3, NFKBID, CCND1, AIF1, EGFL7, CDC42SE2, ERP29, HLA-DRB5, PARK7, CTSH, CD52, MSRB3, CCDC3, LILRA4, CYP3A5, PCDH17, SPARCL1, NOSTRIN, ADGRL4, NAMPT, SMAP2, ASS1, NUCB2, B4GALT1, TMEM54, MGST2, THSD7A, TRIB1, CRIM1, KLRD1, MZB1, ANTXR1, CAT, TPSD1, HCK, FGL2, CD6, LRP1, RILPL2, CD5L, SH3BGRL3, CRIP2, HTRA1, STOM, BHLHE40, EGLN3, OSTC, G0S2, SELENOM, RANBP2, ALOX5AP, ASPN, S100A12, SPN, NFKBIZ, PLAC9, HLA-DPB1, GZMA, PLVAP, SWAP70, BCL6B, PTGDS, SLC44A1, MGAT1, PLA2G7, MAP1B, NEXN, EPAS1, LAMP5, TNS2, SCT, GGTA1, VSIG4, LST1, FILIP1L, RUNX3, DPYSL2, TRNP1, ODC1, CD3G, EMP2, CCL5, RASSF4, TLR2, SLC15A4, JCHAIN, KRT18, S100A14, ARID3A, SERPINB1, PDPN, LAIR1, LCK, PFKFB3, LTB, CETP, ID3, GAS6, HMOX1, MMP7, MOB1B, CASKIN2, COL6A3, PLAC8, GNG7, TFF3, RARRES2, TJP1, CTSL, RCAN2, RAMP3, MYADM, KANK2, IL6, FCGR2A, EFNA1, COL18A1, AXL, MMP9, CCRL2, CAMK2N1, CD3D, ABCA8, COL4A1, SDC3, ARHGAP29, HES1, CD8B, BIN2, SELPLG, EREG, CD82, UBE2J1, PPP1R12B, HPGD, EDIL3, IL6ST, TRAM1, RDX, VCAN, CRYAB, LGALS3BP, SLCO2B1, STARD10, SMYD3, PLEK, FCN3, FYTTD1, MYBL1, KLRF1, PPIF, CNN1, CORO1C, CERS6, ERBB3, SCN9A, LIF, PPT1, VEGFB, CXCL3, CCN2, SLC18A2, FOXC1, ANKRD11, ETS2, IL33R, LYL1, PDLIM5, FTL, APLNR, COLEC11, TGFBR3, OSBPL10, PHACTR1, S1PR5, MUC13, NUDT4, ZNF331, NCOR2, SLC25A37, CREM, FYB1, FAM107A, ANKRD12, CYB561A3, SKAP2, HERPUD1, FGD5, COXFA4L3, BCL11A, FXYD3, ABL2, SNX2, RUBCN, SMIM22, SHD, SNCG, FSTL1, CLIC4, RNF130, C1S, FCGR3A, FOSL2, CAVIN3, CCDC186, LGALS2, SMPD3, KLF4, STX3, PHEX, NCOA3, CD81, DSTN, LDB2, CCL20, CD79A, LOXL2, CNRIP1, CD160, MSX1, TFPI, WFDC1, TXK, EPB41L3, KYNU, TCEAL4, MXRA5, SEC61B, CCL14, ADAMTS9, EFHD1, ECSCR, STK17B, LAMA4, ADAMTS1, SLC12A2, JUP, CXCL14, MX1, RALGPS2, CD37, VAMP8, OPN3, TPM4, GNG11, IL3RA, KLRB1, JAML, FBLN5, CLDN5, MYCT1, RCAN1, LRRC8A, CTSS, IGFBP4, POSTN, ID4, CTSG, CST7, FXYD6, JAM2, STK4, SMIM3, RAB27B, CYB5R3, TSPAN13, CD83, ALG2, MRC2, TCF4, FKBP1A, RAB31, A2M, KLF9, LAMB1, CPVL, MCTP2, APOD, KDR, MT1E, EMCN, RNASET2, DPT, LDLRAD4, NUAK1, SAMHD1, DSP, PDGFRA, THY1, PLP2, SLC35E1, IFNGR2, PLTP, TSPAN8, FOSB, ZC3HAV1, SOX4, DERL3, PARP8, MYBL2, PLPP1, MSMB, FZD4, EFEMP2, APOC1, LUM, FTH1, IGSF6, KCNN3, NOPCHAP1, HPGDS, DDX24, PPP2R5C, RASD1, HIVEP1, THBS2, PHB1, CLEC10A, SEC11A, SFT2D2, BMP2, GALNT6, CLDN18, EFNB1, EFHD2, SFRP2, TESC, PBX3, TIMP2, SOX9, LGALS3, MAOB, PTPRB, TNFSF13B, NFIC, IL1R2, ATP6V1F, CBFA2T3, TACC1, SLC16A10, ALOX5, GNA12, NINJ1, RGS13, FCRL2, RUNX2, TCIM, CD68, CXCR2, RASSF2, PROK2, LCN2, LRR1, TPM2, LAPTM4A, ZFP36L2, CD93, MFSD1, NR2F2, MGP, TSPO, GAPDH, EPHB1, PSCA, MMP2, KANK3, ELK3, SYNPO, ASAH1, BLNK, FOLR2, MECOM, COL5A2, LTBP1, RGS5, SLC20A1, HLA-DPA1, LY96, ADGRE2, MS4A1, SYNGR2, FCER1G, TNFRSF17, SSPN, PBX1, PODXL, HVCN1, SLC7A11, PLPP3, CD86, RGS1, NR2F1, VTN, SH2B3, GK, USP36, IGFBP2, FBLN1, CD36, EZR, ANPEP, APLP2, CD163, SEPHS1, RBP1, TSPAN7, RAPGEF5, FCER2, TNFAIP6, LPAR6, MYH14, UACA, MALT1, CYBA, CD320, FADS1, PTPRM, POLB, FCGR3B, TIMP1, DCN, IL18, AGR2, SLCO2A1, TENT5A, APMAP, SOX7, PTPRG, PDZK1IP1, SLC7A5, PRDX1, CLEC11A, IL2RB, SLC45A3, HOPX, PMEPA1, ETV3, PRCP, TUBA4A, KLK11, AP2S1, OLR1, RGS2, IFI30, ADAM28, EIF2AK4, MDK, CTHRC1, SOX17, CLEC7A, CEBPB, LMOD1, GUCY1A1, HCST, PSAP, CSTA, CD164, PDCD4, PIKFYVE, PTPRE, ACP5, IRF4, C19orf33, CYBRD1, ITGA5, MARCO, VCL, KCTD12, YBX3, LRRK2, OLFML3, FUCA1, BACE2, CNN3, FN1, SDC2, HES4, GPRC5A, INSR, CYB5A, UNC93B1, ABHD15, TINAGL1, SAT1, COBLL1, FOXP1, HECW2, TPP1, FYN, GSTO1, DSE, LAPTM5, GPR65, CSF3R, MPP1, TNFAIP2, ACSL4, MRC1, AOPEP, MYLK, ZFAT, BCL11B, CD8A, NRP2, SAV1, SPOCK2, ARHGAP24, LYVE1, VSIG2, SRSF7, IRAG1, MEIS2, EDEM1, LMO2, CLEC2D, COL3A1, TPSAB1, SLC26A2, ERG, SSR3, GPR34, TACSTD2, PRDX4, VMO1, GNPTAB, PMP22, NRN1, SEMA7A, S100A10, MAFB, GRINA, SERPINF1, BEX4, ADH1B, ADH1C, CYYR1, CD55, MEF2C, IGFBP3, GEM, SPIB, ROBO4, CSF1, BTG1, NFIA, BMP4, S100A16, PKM, TGFBI, NIBAN3, ITM2C, RND3, CTNNA1, C5AR1, UGCG, TMEM238, TNXB, NSMCE1, NNMT, CCDC88A, IFI44L, CHST12, FPR2, RAMP2, LTBP4, TMEM176A, LILRB2, VPREB3, ATF3, DCK, SIVA1, C1QB, TCF21, IGFBP7, ICAM2, BNIP3L, FCER1A, NES, TNFRSF13C, PHLDA1, SDS, PTPN22, EFEMP1, PLAT, FDX1, GAPT, IL18R1, EHD2, SPI1, PILRA, ARL4C, BID, PITX1, SEMA4A, SOD3, SCAMP5, GZMH, CSF2RB, ARHGAP18, ESAM, DRAM2, JAG2, SPINT2, PLIN2, EPCAM, S100A11, CYGB, TSPAN3, P2RX5, THEMIS2, CXCR3, PDLIM3, GNA15, TYMP, TNFSF10, PTTG1IP, PPP1R14B, PLCG2, MPEG1, PRKCB, SMIM14, JSRP1, SH3BP5, GCA, SASH1, CCDC80, UCP2, LMO4, APP, MARCKS, DAB2, CALU, GCSAML, OSM, EMP3, IL33, IRS2, SYK, RHOBTB3, CYBB, ITGA6, MAP3K20, STX7, NKG7, LY9, CALCRL, COL15A1, LRRC26, SPON2, SYTL3, MUC1, RESF1, AKAP12, SPARC, RNASE1, ECM1, CCDC85B, SHANK3, SAMD3, ENG, AQP1, KRT19, CXCL2, CLEC14A, NLRP3, WWTR1, ITM2B, CAV2, BCAM, SDC4, MACROH2A1, MITF, LMNA, LAT2, CDH1, CDH5, GZMM, PALLD, CPA3, LHFPL6, ECE1, ANXA4, TSPYL2, SULF2, ARPC5, PIGR, EML4, APOLD1, KLF5, PRDM2, P2RX1, DOCK9, GNLY, LDLR, RAI14, MAP1A, RAB13, CH25H, BTK, C11orf96, CDC42EP5, MATK, TALDO1, LGMN, FHL2, RNF149, NBL1, WARS1, SEMA6A, PKIG, NCF2, CDH11, TGM2, ARL15, CHML, SEC11C, IL1R1, PAPPA, SH2D1B, PLXDC2, IRF8, ATP6V0B, VWA5A, TPSB2, FCN1, CALD1, IL1B, LGALS4, SPCS1, PTPRC, S100P, FLT1, TCEAL9, GPX2, BLK, TMEM176B, CTSW, IGFBP6, RHEX, CD96, CTSE, CD59, KLRC1, NPDC1, MYL9, LTC4S, RAB32, CTSC, FCHSD2, CTNNBL1, STXBP2, N4BP2L1, SELENOP, SRGN, SAMSN1, PXDC1, SDCBP, CTSK, AIF1L, RAB11FIP1, CD14, RNF144B, RAC1, DLC1, STXBP6, CXCR4, CXCR5, TRAT1, NRP1, RBPMS, S1PR1, C12orf75, TNS1, IFNG, HLA-DMB, GDF15, SOD2, LILRB4, NDN, FILIP1, S100A6, SGCE, COL1A2, EMILIN2, STRBP, NOTCH3, PTPN1, C7, CRISPLD2, JUND, ANXA2, FPR1, BASP1, ADAP2, CSF1R, LIMCH1, S100A9, THSD4, BANK1, CCL4, TSC22D1, PLD4, RASIP1, BEX3, DNASE1L3, AFF3, EMB, FBP1, SEMA3G, PHLDA2
